Gene lists read by software from the paper's tables and supplementary files (Rummagene). Names were converted to human gene symbols, whatever the organism studied; row order is not kept.

Genes (10): FBN2, FBN1, THBS1, TGFBI, COL4A1, COL3A1, TGFB2, COL5A2, TGFBR2, PDGFB
Column: fgene-13-966296.pdf-15-Gene_symbol

Genes (10): PLAT, SLC7A5, IGF2, SLC38A1, FAP, SLC1A5, PDGFRB, LOX, PYCR1, NOS3
Column: fgene-13-966296.pdf-15-Gene_symbol_1

Paper: PMC9762355
